Source: Rummagene, which extracts columns of genes from supplementary tables. Genes are given as human symbols even where the study used another organism, and not in the table's order.

Genes (8): CD14, CD19, CD4, CD8A, IL3RA, NCAM1, PTGDR2, PTPRC
Column: main.nxml--Antigen
Caption: conducted, as described previously.30 Primers and probes (Roche, Mannheim, Germany) used are listed in **Table E2**  Primers and probes used for quantitative RT-PCRIL4IL5IL13IL17AIL17FIFNGCRTH2IL1RL1IL17RAIL17RBGAPDH

Genes (11): GAPDH, IFNG, IL13, IL17A, IL17F, IL17RA, IL17RB, IL33R, IL4, IL5, PTGDR2
Column: main.nxml--Gene

Paper: PMC3979107
